Paper: PMC6177195 (part 4 of 4)
Gene lists read by software from the paper's tables and supplementary files (Rummagene). Names were converted to human gene symbols, whatever the organism studied; row order is not kept.

Column: pone.0205180.s011.xls-RNAseq-109_candidate_genes-DAG_Symbol
Caption: criteria, consequently forming a first pool of IREP candidates based on gene expression regulation (**S6 Table**)  TF motifs and coexpression analysis.(XLS)  Click here for additional data file
Genes (124): RAB5B, GCKR, ANK1, KNG1, ADCY3, DMXL2, EHMT2, TYK2, GPANK1, GTF2H4, APOC1, LEPR, PSMB8, ALDH2, NELFE, PTPN1, IFIH1, HLA-DMA, BDNF, ZZZ3, HNF4A, NTRK2, PPARG, AKR1C2, IGF1, HNF1B, BLK, PRKD2, DDX39B, IRS1, HLA-DOA, VARS1, NEUROD1, DAB1, HNF1A, RNF5, INSR, INS, HMGA1, TNF, IGF1R, ITPR3, PRKN, PEAK1, PEPD, TAL1, HLA-DQA1, KIF11, GBE1, SCARB1, ABCF1, GHRL, E2F3, LYRM4, FAF1, MRAP2, TAP1, KANK1, BTN2A1, PLTP, HLA-B, FLOT1, ITPR1, HLA-DRA, HLA-DQB2, ERBB3, SH2B1, ADRB3, TBL2, TUBB, HLA-C, GABBR1, BCL2, AGRP, GNAT2, ESR1, HIP1, IDE, ADRB2, RABEP1, LEP, CFB, ATP2A1, ITIH4, IRS2, PROX1, KLF11, BCL3, HLA-DOB, HLA-DQA2, NISCH, AKT2, APOM, MADD, FOXO3, RARB, KCNMA1, LDLR, OAS1, GCK, HLA-DPB1, NR0B2, LPL, IGF2, FUBP1, CDH13, RPTOR, DDR1, APOE, TCF7L2, BAG6, QPCTL, CLIP1, APOA5, SLC2A2, PPP1R18, GRK5, APOB, HLA-F, TAP2, LTA, ABCG8, MAEA, C2

Column: pone.0205180.s011.xls-MiRNA_motif-112_candidate_genes-Unnamed_1
Caption: criteria, consequently forming a first pool of IREP candidates based on gene expression regulation (**S6 Table**)  TF motifs and coexpression analysis.(XLS)  Click here for additional data file
Genes (147): BAG6, NEUROD1, FAM13A, CCNE1, PPARG, NTRK2, CLIP1, CLTC, ACSL4, FSD1, ATP6V1B2, ERBB4, TRHDE, RAB10, TRIP12, USP48, SCAMP1, PRX, BDNF, DDR1, SLC25A14, RAB8A, DENND10, HNF1B, FHOD3, TNS3, SEC23A, CHMP2B, VPS26B, GABBR1, MED13L, RAP1A, LRIG1, RAB11A, DNAJC13, SEC22B, PDCL, LDLR, GNAI2, EPS8, PPIB, PPARGC1B, ADAMTS5, M6PR, ACSL1, CHMP4B, JAZF1, CREBBP, STXBP3, CUL3, ITPR1, HACD3, BCL2, PRLR, NRBF2, MAN1A2, ATXN2, AP1G1, ADAMTSL3, GANAB, COL24A1, RAB5B, TFRC, PDIA6, LEPR, CAMKK2, ATP6V1A, RHOA, TUBA1A, CAV1, ESR1, AP1S1, RAC1, SNX27, FN1, HMGA2, ST6GAL1, BCL3, COL12A1, ATP1A1, CTNNA1, KIF5A, VAMP8, KANK1, TM9SF4, ARL8B, NGEF, RALGAPA1, HSPA5, ADRB2, VAMP7, MECP2, CHD9, HMGA1, NCK2, VPS26A, RARB, RAP1B, CHD7, RAB1A, AHNAK, DOCK3, NUCLEOLIN, SDC1, TMED2, SNX2, RRBP1, PRKAA1, GOSR2, VAMP2, MAPKBP1, CIT, TNXB, P4HB, TGFB2, MGAT2, ARCN1, BCL9, CADPS, E2F3, IRS1, FUBP1, SPRYD7, GULP1, RAB7A, NSD3, GNAI3, WDR48, SMURF2, ATL2, LRP1, CDC42, RNF5, FKBP3, ANXA2, ANKFY1, EP300, RYR3, GPD2, IRS2, IGF1, GLUD1, IGF2R, RAB14, ATP2A2, GRIN3A, TUBB

Column: pone.0205180.s011.xls-TFs_motif-298_candidate_genes-Unnamed_1
Caption: criteria, consequently forming a first pool of IREP candidates based on gene expression regulation (**S6 Table**)  TF motifs and coexpression analysis.(XLS)  Click here for additional data file
Genes (404): PROX1, INS, AP1G1, PNPLA8, VPS35, ATIC, VPS45, GBF1, PPP1R12B, CPS1, PRSS1, CLINT1, PRX, SPEG, CPT1A, PTPRF, STXBP3, B2M, MACROD1, TRIM14, ARCN1, TF, MTCH2, SCAMP2, RPL28, RAB1B, CYP51A1, LRP1, NTRK2, ERGIC1, VPS26B, ADAMTSL3, CIT, ADRB2, CHMP2B, TMED2, GABBR1, ABHD16A, MAP2K5, FN1, RAC2, MGAT2, COL1A1, EXTL3, ERBB3, NUDT3, SEC24C, POLR2A, BLK, RPL3, CDC42, RAB22A, IGF1R, LRIG1, GAPDH, FCGR2B, ACSL4, NPY5R, CD74, KLF11, RPS4X, CREBBP, CLTC, CADPS, EP300, HLA-B, RPS27A, KRT76, MYADM, TET2, TAL1, SDC1, TUBB, RPL15, HMGA2, MYO18A, MECP2, PXK, LEP, AP1S1, LMAN1, COL2A1, PRDX4, PATJ, TCF4, RALGDS, RRBP1, CDH13, COMMD4, PPARGC1B, RPL12, RPL8, UTRN, RPL19, NEUROD1, DOCK11, IGF2, HFM1, BTN2A1, ROCK1, TIMM23, RAB7A, TRAPPC8, INSR, TM9SF3, AP1B1, POU5F1, RIBC1, SMURF2, GBE1, RARB, CYP2E1, APLP2, PTPN1, ADAMTS5, EEF1A1, FOXP2, GLDN, SLC12A7, AHNAK, COMMD2, KCNMA1, FLOT1, WDR48, RPL34, ATP5F1B, RABEP1, TRHDE, SLC25A5, RHOA, KIF3C, RAB2A, RAB11A, ADCY3, ARHGAP33, CTNNB1, RPL23, PRKD2, RYR3, IRS2, AP4B1, ATP6V1A, NSF, HSD11B1, HIP1, DOCK3, CDK2, TMED10, NUCLEOLIN, SNX2, MAN1A2, RBPMS, CUL3, FAF1, P4HB, PDIA6, ATL2, ATP7B, C1QC, TNXB, KRT16, RAB5B, RAP1B, IGFBP7, RPS2, LAMP1, HNF1A, COX7A2, MAGI3, ALDOB, SLC37A4, TFR2, PARD3B, TUBA1A, JUP, BDH1, ACO1, GANAB, NSD3, BDNF, VPS29, ANK1, ATP6V1B2, DST, RAC1, SEC22B, AP1M1, FLNA, COMMD3, IGF2R, COL16A1, NGEF, PPARG, BCL9, HSD17B12, VAMP2, DSP, RAB6A, TGFB2, BAIAP2L1, USP48, HMGA1, MTHFD1, AVP, POMC, APOM, PA2G4, HPX, GCK, STX12, HSD17B2, TCF7L2, VAMP8, YIPF4, RPLP0, TRPV4, MTNR1B, DAB1, FECH, PTPRO, TUBA4A, RPL10A, ANTXR1, GNB4, ZNF839, ZC3H11D, SERPINF1, PECR, NAPG, ATP5F1A, AGPAT1, ABCB1, TMED4, TBXT, CACNA1A, SH2B3, SURF4, CDKN1B, RPL18, NCK2, NUCB2, NR0B2, ARL8B, CAMLG, AKT2, AP2M1, F12, NSUN6, HSPA5, CAPN7, NAPA, RPL13A, SPTAN1, ATP2A2, HNF4A, GPANK1, SCAMP1, ASGR1, STIP1, HPN, ESR1, LDLR, KIF5A, COL12A1, PDIA4, RALY, HSPA8, CCDC18, FGA, IDE, SCAMP3, DNAH11, JAZF1, RAB1A, ABCA6, ALB, HLA-DMA, RPL27A, RBP4, GRK5, ATP6V1G1, VPS33A, PRKN, MPP2, MAN1A1, EPS8, NISCH, PEPD, BCAP31, LTA, SLC27A2, LONP1, ITPR3, ZZZ3, MADD, IGF1, PGRMC1, REEP6, ATP6V1F, PDIA3, RAB8A, TFRC, PRDX1, DNAJC13, ITIH3, RNF5, SLC4A1, BAG6, CAMKK2, PIGR, SMC1A, SIGIRR, RAB10, C4A, VPS26A, ST6GAL1, CYP1A2, NRBF2, GOLGA2, LEPR, CLCN2, FHIT, TTN, SPINT2, HNF1B, PPM1N, SEC31A, ACTB, CLIP1, SLC25A14, AGRP, E2F3, RBMS1, COPZ1, CCNE1, ATP6V0A1, GNAI2, SNX27, RPS28, M6PR, NCAM2, CLRN3, ERBB4, KANK1, RPS3, GLUD1, APOC2, RIOX2, CALR, CTNNA2, FKBP3, RHOC, IFIH1, RPS3A, FOXO3, PIGO, LMAN2, EHMT2, SEC61A1, CYCS, RABEP2, RAB5C, TNF, APOA5, CCDC93, SYTL1, ENPP1, PLP2, PTPN6, FMO3, COPA, FOXA2, ITPR1, LPL, DDR1, RPS8, TMED9, APOE, MGAT1, TOM1L1, VAMP3, RAB11B, STX7, RPL24, SND1, RPL23A, CNTN1, TECR, BCL2, POLR1H, ALDH2, PTPRD, TUBA1C, ATP1A1, TOMM40, MANF, KDELR1, RPL13, TMEM176B, IRS1, PLTP, RPL22, HERC1, ERGIC3

Column: pone.0205180.s011.xls-Functional_SNPs-_15_candidates-Candidate_genes
Caption: criteria, consequently forming a first pool of IREP candidates based on gene expression regulation (**S6 Table**)  TF motifs and coexpression analysis.(XLS)  Click here for additional data file
Genes (15): PEAK1, ARHGAP19, ATP2A2, PI4KA, PXK, CCDC47, IGFBP7, GRIN3A, DST, CAMKK2, MTCH2, ITIH4, NUCB2, HERC1, HSD17B12

Column: pone.0205180.s011.xls-Compiled_Coexpression_list-GSEA-symbol; pone.0205180.s011.xls-Compiled_Coexpression_list-GSEA-ensembl_gene_id
Caption: criteria, consequently forming a first pool of IREP candidates based on gene expression regulation (**S6 Table**)  TF motifs and coexpression analysis.(XLS)  Click here for additional data file
Genes (92): NPY5R, ATP5F1B, MECP2, PI4KA, LRP1, ACO1, CAMKK2, TFR2, SDC1, CTNNA1, EPS8, FGA, ITIH4, AP1B1, AP1S1, CCDC47, SMC1A, ALB, PTPN6, PXK, FECH, CDK2, EEF1A1, ACTB, ATIC, RAB11B, JUP, TF, RAP1A, RAB2A, CAV1, TOM1L1, RAB5C, CDC42, COL1A1, CYP2E1, P4HB, RBPMS, MTHFD1, NSD3, NUCLEOLIN, TNS3, ABCB1, SND1, SLC4A1, DST, CD74, BCAP31, BCL9, SEC24C, RAB1B, HPX, AP1G1, SMURF2, ASGR1, ARHGAP19, PRLR, RAB8A, SPTAN1, EP300, B2M, NUCB2, FCGR2B, APOC2, GOLGA2, DSP, CCDC93, COPA, VPS26B, AP1M1, CDKN1B, SCAMP3, PPIB, GAPDH, HERC1, STIP1, ATP1A1, GBF1, PTPRF, CACNA1A, GRIN3A, CALR, SEC23A, ERGIC1, GANAB, PEAK1, ATP2A2, MTCH2, ANKFY1, GNAI2, PA2G4, CLTC

Column: pone.0205180.s011.xls-Compiled_Coexpression_list-GSEA-prev_symbol
Caption: criteria, consequently forming a first pool of IREP candidates based on gene expression regulation (**S6 Table**)  TF motifs and coexpression analysis.(XLS)  Click here for additional data file
Genes (18): PI4KA, PTPRF, SCAMP3, CYP2E1, SDC1, DST, TNS3, ACO1, RAB5C, CLTC, GAPDH, ATP5F1B, JUP, SMC1A, GNAI2, RAB2A, CD74, ITIH4

Column: pone.0205180.s011.xls-Compiled_Coexpression_list-GSEA-cosmic
Caption: criteria, consequently forming a first pool of IREP candidates based on gene expression regulation (**S6 Table**)  TF motifs and coexpression analysis.(XLS)  Click here for additional data file
Genes (91): MECP2, SPTAN1, CCDC47, RAB1B, SLC4A1, JUP, LRP1, SND1, BCL9, ITIH4, PRLR, CAV1, FECH, ANKFY1, SEC24C, AP1G1, DST, EPS8, TF, SCAMP3, PI4KA, MTHFD1, ERGIC1, PPIB, HPX, ABCB1, ACO1, PXK, NSD3, RAP1A, GRIN3A, AP1B1, STIP1, GNAI2, B2M, P4HB, NUCLEOLIN, ATP5F1B, HERC1, NUCB2, FGA, APOC2, GANAB, RAB11B, FCGR2B, TFR2, COPA, RBPMS, CD74, AP1M1, EEF1A1, GBF1, SMURF2, SMC1A, CCDC93, CDKN1B, CDK2, ARHGAP19, ALB, ACTB, RAB5C, CTNNA1, EP300, SEC23A, TNS3, VPS26B, CAMKK2, NPY5R, RAB2A, PA2G4, PTPN6, AP1S1, BCAP31, PTPRF, ASGR1, CACNA1A, CALR, TOM1L1, CDC42, ATP2A2, DSP, RAB8A, GOLGA2, GAPDH, SDC1, MTCH2, CYP2E1, CLTC, COL1A1, ATIC, ATP1A1

Column: pone.0205180.s007.xlsx-IREP_encoded_proteins-HUGO-symbol; pone.0205180.s007.xlsx-IREP_encoded_proteins-HUGO-ensembl_gene_id
Caption: Databases and network analyses- Conversion to human orthologs was performed using the InParanoid8 database (**S2 Table**)  Listing of IREP proteins orthology and networks listing.(XLSX)  Click here for additional data file
Genes (556): ACO1, DNAH11, HRG, MARF1, LRRCC1, P4HB, TTC21A, SMC1A, APOC4, HCLS1, SMIM7, RALGDS, SCAMP3, MAGEB2, KIAA1755, AP1M1, CLCN2, GTPBP4, RPL23, PPP1R3G, GBF1, SLC10A1, NSF, CUL3, MICAL3, RBP4, HLA-B, APOA1, SEC22B, CYCS, MED13L, VPS35, COMMD1, TMED9, PRKAA1, H1-5, CD302, RAC1, DOCK11, TNS3, CDKN1B, STXBP3, HSD17B4, TF, YIPF4, RPS7, COPA, UGT2B15, RIBC1, RAC2, CALR, SPINT2, RPL8, MTHFD1, PLPPR4, FSD1, ATP5F1D, GNB4, TMEM205, NRBF2, SEC24A, LOXHD1, SURF4, DRC4, AP1S1, STAB2, SMURF2, HSPA5, RHOA, DDX55, VPS35L, SEC61A1, COMMD4, ATXN2, GOSR2, IGFBP7, TUBA1C, TMEM214, CHMP2B, SEC23A, VTI1B, GLDN, FN1, ADAMTS5, CPS1, ZNF839, COL28A1, EPS8, RAB6A, CCDC93, RPL35, PXK, CLTC, NAPA, ALDH3A2, PRLR, ARCN1, HACD3, SFT2D3, ARHGAP33, CCNE1, RPL13A, ACSL1, KRT6A, CYB5R3, STYK1, CEACAM1, RPS28, COL16A1, COL24A1, PATJ, APOC2, NSUN6, RPS12, HSD17B13, B3GALT1, CAPN7, ANKFY1, ERBB4, POLR2A, FETUB, FBXO41, CACNA1A, SCAMP2, RPL28, BSG, RPL3, PECR, PON1, RPS3, PWWP2B, CHD7, ATIC, APOE, PIGR, ASGR1, MTCH2, UBB, CEP164, CDK2, LAMTOR1, CDC42, ATP6V1B2, ITGA4, TET2, KRT16, LMAN2, TIMM23, RPS13, GNAI3, PRDX4, ASB6, ALB, TRAPPC8, AHSG, ATP6V1A, ZNF683, ZC3H11D, HPN, RPL18, RAB3GAP1, COMMD7, RAB7A, SNX27, TUBA4A, RALY, STIP1, SRD5A1, BST2, CIT, ITIH2, RAB11A, GBP1, PLEKHM3, A1CF, FGB, TPST1, RPL19, CADPS, RAB11B, HSP90AA1, ATP5F1B, ITIH3, GOLGA2, VPS26A, ACSS2, OR51S1, LAMP1, RPN2, ERCC6L, NPY5R, RPS26, EML6, MPP2, PHB2, USP48, DST, ATP7B, POR, ANXA2, CLRN3, PARD3B, TLR4, COL12A1, TVP23B, RPL15, MSR1, VPS29, PNPLA8, ABCB11, BDH1, LAMTOR3, CAPZB, CFAP57, RAC3, CTNNA2, RPL38, RAB1A, ABCA3, GRB14, GOLGA5, HACL2, RAB17, PIGO, TTN, SIGIRR, PPM1N, JUP, RAB22A, RPL9, GRIN3A, COPG1, NCK2, COX7A2, TMEM176B, PI4KA, FGG, RPL12, COPE, CARMIL2, ZNF518B, COL2A1, AP1B1, FKBP15, CFAP210, FKBP3, APOA4, CLCNKB, ATP6V0A1, CCDC18, APOA5, SPTAN1, CCDC47, PRX, COMMD2, NSDHL, COMMD6, KDELR1, SARS2, CD74, CCDC17, ERP44, RPS8, DOCK3, ABCB1, CHMP4B, PRDX1, TUBA1A, BCAP31, PLG, PARP14, SEC24C, RRBP1, TRIM14, DTL, KRT76, ATP6V1G1, APOB, TECR, PGRMC1, EHHADH, SDC1, SLC27A5, ERGIC1, RPL22L1, GLUD1, ROCK1, ARHGAP19, VAMP3, NRDE2, ARL8B, SEC61B, GOLIM4, RPS6, PRSS1, RPL4, DNAJC6, BCL9, FMO5, CREBBP, LIPA, SYTL1, EXOC3L1, NXPE4, ATP6V1E1, HEMGN, GPALPP1, MGST2, GULP1, RIBC2, LONP1, RPS20, RETSAT, RPS17, HPR, GLG1, PDIA4, EEA1, NGEF, RALGAPA1, KIF3C, COMMD3, TRIP12, SCAMP1, PIGQ, RPL23A, NUCB2, RPN1, GANAB, AP1G1, RPL31, RPL24, COMMD5, TGFB2, ANTXR1, MAPKBP1, CYP4F2, APOC1, TUT7, RAP1A, CERS2, C1QC, RPS2, ST6GAL1, CNTN1, FGA, BAIAP2L1, SEC31A, ATP5F1A, M6PR, RPS15, TM9SF3, SLC2A2, REEP6, TOM1L1, MAN1A2, MAN2A1, ARPIN, VTN, UBE3B, BLTP3A, ECI2, VPS26C, TMED4, PA2G4, NUCLEOLIN, RPS27A, ENTPD5, BFSP1, TXLNB, ERGIC3, CLINT1, LMAN1, CCDC87, RPL10A, RPL17, ACTB, SPRYD7, ATP6V1F, ALDOB, TMED10, WDR41, ZNF551, ECE1, ATG16L2, ITM2B, HSPA8, RPL13, CROCC, SLC12A7, HERC1, NAPG, PPP1R12B, VPS26B, CAV1, ITIH4, SERPINF1, EP300, HFM1, SPEG, COPZ1, NSD3, COL1A1, DIRAS3, HSD17B12, ATP1A1, FMO3, MAN1A1, SLC25A5, ATL2, APOH, RPL34, CCDC186, F12, ISL2, VPS8, ADAMTSL3, VPS33A, MGST1, ANGPTL3, RPLP2, RPLP0, FOXP2, ZSCAN5B, CYB5A, VAMP7, STX12, RAB1B, VPS45, CYP51A1, RHOC, TFRC, TM9SF1, FLNA, HPX, RPS3A, ACSL5, RPL27, TM9SF4, NUCB1, WDR48, CAMLG, TP53BP2, COPB1, ITPR1, CCDC22, PARD3, SND1, FCGR2B, PLP2, RPL6, RAB5C, MRM3, FAAH, MECP2, MYL12B, PLVAP, RER1, TFR2, ABCA6, DNAJC13, MRC1, RAB8A, ATP2A2, DDX43, STX7, LRP1, VAMP8, KIF5A, KAT7, CLU, MANF, GAPDH, PPIB, FCGRT, TDRD12, ASGR2, GOSR1, SLC27A2, HBB, CTNNA1, DHRS1, FECH, SLCO1B3, RAB14, KNG1, AEBP1, DSP, COMMD9, RAP1B, MYO18A, SNX3, STAT1, ATP11C, SNX2, CYP2E1, HSP90B1, RAB2A, CYP1A2, VAMP2, LAS1L, INSR, PDIA6, CTNNB1, C3, CREG2, PTPRF, RPL11, ANKLE1, AK8, AP2M1, EPHX1, TRHDE, TMED2, ABCC2, ARHGAP28, EXTL3, PEAK1, RPL22, RBPMS, RAB10, CPT1A, IGF2R, CAMKK2, CHD9, ACSL4, PDCL, C4A, HSD17B2, PDIA3, RPL7, PTPN6, HSD11B1, MGAT2, MYADM, FHOD3, RYR3, SLC25A14, SLC37A4, UTRN, DENND10, AHNAK, SLC4A1, SNAP29, EEF1A1, B2M, MGAT1, TRPV4, TMED7, GNAI2, RPL27A, APLP2, OTUD7A, IFITM3, RIOX2, RPS4X

Column: pone.0205180.s007.xlsx-IREP_encoded_proteins-HUGO-prev_symbol
Genes (137): VAMP2, COMMD7, CYP2E1, HFM1, ITGA4, REEP6, ACSL1, KIF5A, ATL2, PARD3B, TRAPPC8, BDH1, COMMD1, FKBP15, RAB5C, APPL2, EXOC3L1, SEC22B, AK8, ERP44, SLC25A5, CTNNB1, VPS26A, ARL8B, RPS3A, ANKLE1, MGST1, H1-5, MAN2A1, USP31, PTPRF, LOXHD1, RPL6, CFAP210, DST, ARCN1, TUBA4A, SPEG, DIRAS3, RAB2A, COPG1, HSPA5, ECE1, RALGAPA1, GNAI2, LMAN2, PDIA3, CLRN3, CCDC186, TET2, CREBBP, HACD3, COPZ1, ACO1, TNS3, BLTP3A, TTN, SLCO1B3, RAB6A, ABCC2, COL12A1, CLTC, RPLP2, GLUD1, PPP1R12B, PI4KA, CFAP57, ACSL5, JUP, SLC27A2, RPL13A, ATP5F1B, PWWP2B, CERS2, PDIA6, GLDN, ARHGAP33, ATP7B, GAPDH, ZNF839, C1QC, SARS2, MRM3, TUBA1C, CYP51A1, PRDX1, BSG, CD74, CARMIL2, CHMP4B, CCNE1, SPRYD7, ITIH4, MRC1, SMIM7, RPS17, SMC1A, HSPA8, COPB1, ABCA3, SEC31A, CHD7, VPS8, NRDE2, TXLNB, SCAMP3, SLC2A2, ACSS2, ANGPTL3, LONP1, SDC1, MED13L, CYB5A, GPALPP1, RIBC2, PON1, AP2M1, EPHX1, LAMTOR1, APOH, RPL10A, PLEKHM3, UTRN, ST6GAL1, COMMD3, CCDC22, SERPINF1, PATJ, MANF, VAMP7, DRC4, EHHADH, KAT7, DLG2, GOLIM4, POLR2A, ECI2

Column: pone.0205180.s007.xlsx-IREP_encoded_proteins-HUGO-cosmic
Genes (536): RPS6, EP300, TOM1L1, ASB6, FN1, ATP6V0A1, ERBB4, RPL31, RAB1A, TPST1, EML6, RRBP1, GLDN, RPL13, TIMM23, LAMP1, SPTAN1, NRBF2, COX7A2, VPS35, ANXA2, C3, ABCC2, TUBA4A, CALR, KIF5A, PPP1R3G, LRRCC1, TFRC, TP53BP2, B3GALT1, APOE, TRHDE, SNAP29, CIT, ANKFY1, AP1S1, PRX, PIGR, MYL12B, COPA, ATP6V1B2, ARL8B, CTNNA2, APOC1, MAN2A1, RPL6, COL12A1, PRLR, TM9SF4, HLA-B, LAMTOR3, TFR2, BCAP31, RPL34, GOLIM4, ARHGAP33, RPL22L1, ABCB11, TTN, CDK2, MAPKBP1, RPL4, GTPBP4, RALGDS, RPS2, SLC25A5, RPL38, DOCK11, RPLP0, GRB14, HSP90AA1, FHOD3, AK8, TMED10, CDKN1B, GAPDH, SFT2D3, FKBP15, KDELR1, ANGPTL3, ITGA4, HPX, PTPN6, ACSS2, ATXN2, COMMD4, HFM1, CYB5R3, TRIM14, RPL23A, RPL23, RAB5C, CCDC17, RPS12, FGG, FOXP2, RPS26, RAB3GAP1, FGA, ECI2, EXOC3L1, ATP6V1E1, TMED7, RAC2, SLC37A4, TTC21A, CDC42, COMMD6, NSF, NAPA, CROCC, PLVAP, PI4KA, CCDC47, MSR1, HSD17B2, NAPG, SNX3, ERP44, OTUD7A, VPS26B, CD74, CHMP4B, SLC25A14, TRPV4, ACTB, ERGIC3, NSDHL, NPY5R, USP48, SLCO1B3, BDH1, SEC23A, PARP14, ST6GAL1, EEA1, BAIAP2L1, PDIA3, GLUD1, STAB2, EPS8, STXBP3, RPS15, KRT76, TRAPPC8, CLRN3, VPS29, CD302, DNAJC13, CLINT1, RPN2, ATP5F1B, RPL8, PIGQ, MED13L, GOLGA2, SLC27A5, COPZ1, SNX27, EXTL3, MAN1A2, SEC24A, COPE, SLC10A1, APOA1, VPS45, NGEF, ENTPD5, RIBC2, CPS1, RPL22, GULP1, MAN1A1, ANKLE1, ITM2B, RPL27, STAT1, PLEKHM3, SERPINF1, F12, COL16A1, LMAN1, TMED9, DRC4, CLCN2, RPS27A, EHHADH, MTHFD1, RAB10, FMO5, BST2, ABCB1, HSD17B13, LIPA, CAV1, LRP1, CCDC87, APOA5, PDIA6, NSD3, ZSCAN5B, ADAMTSL3, FSD1, FECH, TF, RPL27A, CYP51A1, HSPA8, COMMD1, RAC3, SYTL1, RPL12, CYP4F2, SMC1A, SCAMP3, RPS28, MGAT2, TNS3, FBXO41, BCL9, RPS13, SLC2A2, RPL3, PDCL, VAMP2, MRC1, NSUN6, ASGR1, RPL17, RHOA, RPL13A, DTL, CTNNA1, YIPF4, TMEM176B, SPRYD7, CYP1A2, SCAMP2, NUCB1, POLR2A, LAMTOR1, TM9SF3, GANAB, FGB, COMMD2, ARHGAP19, ATP5F1D, ARCN1, ALB, COL28A1, RPS3, RAB11B, SIGIRR, IGFBP7, UGT2B15, TUBA1C, SMURF2, FETUB, SARS2, VTN, NCK2, PRSS1, MICAL3, DNAH11, WDR48, FCGRT, RPL18, SRD5A1, GOLGA5, RAP1A, UBE3B, SURF4, PA2G4, B2M, ALDH3A2, RPL10A, APOC4, ZC3H11D, GOSR2, RBPMS, ALDOB, RALY, FCGR2B, PNPLA8, TGFB2, RAB8A, GOSR1, SPINT2, CADPS, MAGEB2, GNB4, TET2, APLP2, KRT6A, DST, KIAA1755, ASGR2, SDC1, MYO18A, RAB2A, GBF1, ABCA6, ERCC6L, CHD7, CHMP2B, MECP2, CREBBP, CYB5A, ATG16L2, COL24A1, RPL24, RPS20, RAB11A, IGF2R, SLC4A1, CLTC, DHRS1, STYK1, RPL9, OR51S1, TMED4, IFITM3, SLC12A7, PARD3, M6PR, CLCNKB, LMAN2, CCDC18, JUP, ACSL5, SNX2, RPS4X, HSD17B12, STX7, ATP5F1A, CEP164, CAPZB, ATP6V1F, TUBA1A, FKBP3, GBP1, CEACAM1, KRT16, AHSG, APOA4, GNAI3, VAMP8, EPHX1, RPN1, TMED2, KNG1, RETSAT, ATP6V1G1, AP1G1, RPL19, RER1, PON1, HPN, ERGIC1, UBB, SEC31A, RAB17, TMEM205, ACO1, C4A, INSR, CYCS, MGST2, VPS33A, RAB6A, TRIP12, ZNF518B, ZNF551, PTPRF, PRKAA1, ATP6V1A, MANF, PIGO, TMEM214, CYP2E1, RAB14, BLTP3A, HCLS1, HEMGN, PLG, HACL2, PWWP2B, ATP11C, COMMD3, PRDX1, HPR, AP2M1, CHD9, MTCH2, P4HB, RPL7, VAMP3, RYR3, APOC2, VPS35L, PXK, HSP90B1, HSD17B4, ATP7B, ACSL1, PPM1N, LAS1L, CCNE1, ISL2, ITPR1, FAAH, RPL35, H1-5, STX12, DOCK3, RPL15, RHOC, RAB7A, CPT1A, C1QC, RBP4, DDX55, RIBC1, CLU, VPS26C, FMO3, CACNA1A, ATIC, ATP1A1, TXLNB, PPIB, ITIH2, ARHGAP28, MGST1, NUCLEOLIN, POR, UTRN, COMMD9, AEBP1, TLR4, CCDC93, TUT7, MARF1, CTNNB1, STIP1, RPL11, KIF3C, RIOX2, WDR41, MYADM, PLP2, PRDX4, ABCA3, HERC1, ACSL4, APOB, CREG2, CNTN1, RPS17, ECE1, HBB, CCDC22, RAC1, DNAJC6, SEC24C, PDIA4, ITIH3, TECR, CAMKK2, CAMLG, TDRD12, LOXHD1, GRIN3A, DSP, ZNF839, RPS7, CUL3, DIRAS3, GLG1, ATL2, COL2A1, SND1, APOH, CAPN7, SEC61A1, PHB2, LONP1, A1CF, COL1A1, ROCK1, REEP6, RPLP2, COPB1, COMMD7, ATP2A2, HSPA5, VPS26A, RAB22A, ANTXR1, RPL28, HSD11B1, AP1B1, FLNA, DENND10, PECR, AHNAK, RAB1B, RALGAPA1, SPEG, PARD3B, SLC27A2, VPS8, MPP2, DDX43, RAP1B, COMMD5, PGRMC1, HRG, VAMP7, BFSP1, BSG, ITIH4, RPS8, RPS3A, MGAT1, PPP1R12B, EEF1A1, SEC61B, VTI1B, ZNF683, AP1M1, TM9SF1, GNAI2, NUCB2, ADAMTS5

Column: pone.0205180.s007.xlsx-IREN-NODES_1
Genes (270): HBB, NAPA, TUBA1C, COPB1, LAMTOR3, VPS29, COPG1, HRG, ABCB1, RAB22A, RAB6A, NGEF, CYP1A2, RAB1B, HPX, STAT1, TFRC, RIBC2, TMED10, SPTAN1, ERGIC3, PTPN6, RAB2A, STIP1, CALR, CCDC17, AHSG, SLC25A5, ERBB4, FGB, RAB11A, CTNNA2, TTN, ATP5F1A, P4HB, H1-5, STX12, GOSR2, TFR2, COMMD6, POR, TRIM14, FGA, CD74, COMMD3, SLC27A2, ITGA4, GAPDH, NUCLEOLIN, COPE, M6PR, ARCN1, RBPMS, SCAMP3, GRB14, SEC24A, VPS26A, ATIC, RAC3, SERPINF1, KIF5A, GANAB, AP2M1, KDELR1, SMC1A, JUP, CCDC93, COMMD2, SDC1, CYB5A, COMMD5, FECH, COMMD7, MECP2, CYB5R3, STX7, MAPKBP1, BST2, SNX3, SLC4A1, SNX2, PDIA6, MYL12B, CCNE1, INSR, CCDC22, NUCB2, RIBC1, RHOC, ATP5F1D, ASGR1, CLINT1, VTI1B, GTPBP4, ATP6V1G1, CTNNB1, NUCB1, MICAL3, ERGIC1, NAPG, GOLGA2, AP1S1, C1QC, GNAI2, GULP1, SYTL1, POLR2A, ATP6V1B2, MAGEB2, ASGR2, GLUD1, NRBF2, DSP, VTN, CYP4F2, ATP7B, HPR, ZC3H11D, KNG1, HACL2, CLU, ITPR1, KIF3C, PDIA4, ACTB, RALGDS, VAMP3, RAB7A, AP1M1, PPIB, F12, RAB3GAP1, B2M, SEC22B, MTHFD1, DOCK11, CACNA1A, LONP1, NCK2, COMMD4, AP1B1, BCL9, ATP6V0A1, FCGR2B, ABCC2, CCDC87, RAP1B, COPZ1, GNAI3, PRLR, SCAMP2, VAMP8, HERC1, WDR48, AP1G1, ATP6V1E1, BCAP31, RHOA, EHHADH, SEC24C, APOA1, APOB, CCDC47, LAMTOR1, SCAMP1, ATP6V1F, VAMP2, FGG, PXK, PGRMC1, APOE, CTNNA1, PHB2, ERCC6L, CDKN1B, NSF, SNAP29, APOC1, APOA4, CIT, AHNAK, CLTC, DRC4, DNAJC6, COMMD1, PDIA3, RAB8A, HACD3, IGFBP7, RAP1A, TMED2, CPS1, ABCA6, GNB4, VPS26B, BSG, RAC2, RAC1, IGF2R, CAMLG, TMED7, ACO1, SURF4, CPT1A, ASB6, PLG, CYCS, COMMD9, GBF1, PARD3, CAV1, LAMP1, SEC61B, CEACAM1, CAMKK2, ARHGAP33, SEC61A1, VAMP7, PA2G4, TUBA1A, FCGRT, PRDX4, COPA, TOM1L1, GBP1, GOLGA5, RAB1A, EPS8, CYP2E1, VPS35, HSD17B4, ANKFY1, GOSR1, RAB5C, TUBA4A, CDK2, TMED9, SND1, APOC2, EEA1, TF, ATP6V1A, CERS2, ALDOB, TP53BP2, RAB10, TNS3, FLNA, COL1A1, ANXA2, BAIAP2L1, LRP1, ROCK1, PON1, C3, CAPN7, ERP44, CHMP4B, SLC2A2, LMAN1, PTPRF, PRKAA1, SEC23A, CDC42, CREBBP, PRDX1, APOH, ATP5F1B, PATJ, SIGIRR

Column: pone.0205180.s007.xlsx-IREN-NODES_2
Genes (284): ITGA4, TGFB2, CEP164, NGEF, PA2G4, CAV1, MECP2, PLG, GTPBP4, SPTAN1, ANKFY1, HPR, VAMP2, GANAB, INSR, AP2M1, AP1M1, CLU, COMMD4, ASGR1, COMMD5, ATP5F1D, RAB11B, CERS2, LAMTOR3, GOLIM4, MED13L, NSF, CCDC17, PON1, APOC4, ATIC, VAMP7, TTN, ERBB4, ERCC6L, NPY5R, RAB1A, PDIA3, STAB2, GAPDH, SCAMP3, CYP1A2, VAMP8, TM9SF1, PDCL, SNX3, NUCB1, BCAP31, FGA, MSR1, ATP6V1E1, DST, PTPRF, ALDOB, SLC4A1, AP1B1, COMMD9, GULP1, ZC3H11D, RIBC1, NAPA, LAMP1, NRBF2, RAB14, CIT, TUBA4A, COMMD2, CCNE1, CHMP2B, M6PR, VPS35, KDELR1, CLTC, HSD17B12, RHOC, CDC42, SEC24C, ATP6V1F, RAB22A, MICAL3, STX12, VPS26A, ANXA2, SEC31A, ATP6V1G1, MGAT2, BST2, TMED4, GOLGA2, RAB3GAP1, FGG, SNX27, PIGR, NUCB2, APOA5, EHHADH, RAC1, NAPG, COPZ1, SLC2A2, TM9SF4, HACD3, RAB2A, DSP, MYADM, RAP1B, PRDX1, PTPN6, RAB5C, SNX2, RAB8A, APOC2, PI4KA, RAB7A, TECR, SDC1, ATP6V0A1, STXBP3, CLINT1, APOA1, PHB2, TMED10, TP53BP2, TMED9, HBB, GNAI3, CYP4F2, CD74, AP1G1, AHSG, CAPZB, POR, VTN, RAC3, TUBA1A, GOSR1, CYCS, RRBP1, H1-5, ABCA6, DNAJC6, ARHGAP33, ROCK1, GLUD1, ATP7B, ABCB1, CALR, HRG, ATP6V1B2, MTHFD1, RAB17, COPE, MARF1, NUCLEOLIN, VPS29, IGF2R, ECE1, SURF4, GNB4, COPB1, C1QC, PARD3, PDIA6, BCL9, CEACAM1, SEC61A1, ARCN1, ATP5F1B, ATP6V1A, KIF5A, TOM1L1, KIF3C, GNAI2, RIBC2, SND1, BAIAP2L1, VAMP3, APOH, TF, C4A, CDKN1B, GRB14, RAC2, CTNNA1, PRDX4, ERGIC1, TNS3, EPS8, STX7, HPX, COMMD3, DRC4, SEC23A, ARL8B, RBPMS, CREBBP, POLR2A, RHOA, SMC1A, ITPR1, SEC22B, CYB5A, RAB1B, TLR4, COMMD6, AP1S1, B2M, SCAMP2, SPEG, ASB6, SEC61B, PLP2, CPT1A, SEC24A, RAB10, APOA4, SARS2, CTNNA2, ASGR2, CHD7, CTNNB1, COPA, COMMD7, HERC1, FCGR2B, MAN2A1, CYB5R3, PPIB, RAB11A, LAMTOR1, VTI1B, ERP44, STAT1, PRKAA1, GBF1, NCK2, APOE, DHRS1, ATP5F1A, APOB, BSG, CHMP4B, GOLGA5, TRIM14, ERGIC3, RAP1A, STIP1, P4HB, APOC1, CDK2, ACTB, EEA1, AHNAK, SNAP29, JUP, TMED7, TFRC, CAMLG, CACNA1A, PGRMC1, MYL12B, CCDC22, SLC25A5, ACO1, DNAJC13, RALGDS, RAB6A, PDIA4, CYP2E1, FGB, LMAN1, CCDC87, COPG1, COMMD1, TMED2, ATP1A1, KNG1, GLG1, GOSR2, LONP1, LRP1, TUBA1C, FLNA

Column: pone.0205180.s007.xlsx-T2DM-Protomodule-NODES_1
Genes (134): RPTOR, LEP, SPOCK1, PRKN, ZZZ3, ADRB3, FAF1, NECTIN2, TRIM26, MTNR1B, IGF1, BAG6, EHMT2, CAPN10, MTCH2, MC3R, HLA-DQB2, PPP1R18, GCK, HMGA1, LRIG1, IRS2, NR0B2, FOXO3, TAP1, AGRP, INS, HLA-B, MAGI3, GABBR1, HNF4A, SH2B3, ABHD16A, ENPP1, CDH13, NISCH, VARS1, LIPC, SH2B1, APOB, ABCG8, KIF11, E2F3, RAB5B, PPARG, HLA-DQA2, DDR1, TCF4, BDNF, TUBB, GTF2H4, RNF5, HLA-C, MAEA, RABEP1, DAB1, HLA-DPB1, AKT2, ANK1, ERBB3, IFIH1, PCSK9, PTPRO, KCNMA1, APOA5, PEAK1, HNF1A, MRAP2, CD226, SGF29, AVP, BLK, ESR1, LEPR, TNF, NELFE, NUDT3, HIP1, ACSL1, HLA-F, LPL, AVPR2, KANK1, PRKD2, RARB, RABEP2, TYK2, TBL2, PPARGC1B, GCKR, HLA-DOA, IRS1, INSR, APOC1, IGF2, HLA-DQA1, SCARB1, APOE, BCL2, HLA-DOB, MACROD1, HLA-DRA, DDX39B, LYRM4, LTA, HLA-DMA, IDE, PROX1, JAZF1, MC4R, GRK5, POMC, GHRL, ADIPOQ, FHIT, TAL1, IGF1R, PTPN1, PSMB8, ABCF1, HMGA2, PTPRD, NEUROD1, TAF11, ADRB2, ALDH2, PLTP, NTRK2, ADCY3, TAP2, HNF1B, LDLR, FLOT1, PEPD

Column: pone.0205180.s007.xlsx-T2DM-Protomodule-NODES_2
Genes (159): CDH13, FAM13A, RAB5B, TUBB, LIPC, BCL2, AGPAT1, KNG1, INS, LEP, PRKN, EHMT2, MC4R, GCK, SGF29, PEPD, TYK2, DAB1, HLA-DQB2, CD226, AKT2, PRKD2, ZZZ3, POU5F1, TCF19, NUDT3, APOA5, GTF2H4, AVPR2, IRS2, TOMM40, ENPP1, GPANK1, CDKAL1, LYRM4, CETP, HSD17B12, MRAP2, PCSK9, PSMB8, MAP2K5, GCKR, GABBR1, CFB, NCAM2, QPCTL, LDLR, DDX39B, SCARB1, INSR, GBE1, TCF4, RPTOR, PPARG, APOC1, HNF1B, TAL1, LEPR, NEUROD1, FOXA2, ADCY3, MAGI3, MC3R, HLA-DRA, ITIH4, BTN2A1, MRPL33, HLA-DOA, HLA-F, PTPRO, SCARB2, MTNR1B, HIP1, GHRL, APOE, ERBB3, HMGA1, KLF11, HLA-B, FHIT, TAP2, TAP1, DDR1, FAF1, IDE, AVP, C2, HMGA2, ABCF1, PTPN1, SDC3, TNF, BCL3, IGF1, NECTIN2, TRIM26, FOXO3, APOB, RARB, KIAA1671, GDF5, MADD, ABHD16A, MAEA, VARS1, MTCH2, GNAT2, FUBP1, RNF5, BAG6, TNXB, IGF1R, BDNF, ADRB2, KCNMA1, BCL2L15, MACROD1, POMC, HNF4A, HLA-DPB1, GRK5, TCF7L2, IGF2, CAPN10, SH2B1, NTRK2, SH2B3, PROX1, VPS33B, KANK1, GPD2, FLOT1, ABCG8, HNF1A, RBMS1, NR0B2, HLA-DOB, OAS1, H3C2, PPARGC1B, AP4B1, AKR1C2, RABEP1, RABEP2, POLR1H, TBL2, FTO, HLA-DMA, PPP1R18, SPOCK1, APOM, ESR1, LPL, HLA-C, ATP2A1, ALDH2, CLIP1, NISCH, IRS1

Column: pone.0205180.s007.xlsx-HYBRIDT2DN-NODES_1
Genes (216): LDLR, SLC25A5, GBF1, ADCY3, BLK, GTF2H4, TYK2, HLA-DPB1, AP1B1, NCK2, NISCH, CCNE1, GANAB, TAP2, RPTOR, COPE, ACTB, AHSG, P4HB, SDC3, GNAI3, RAB11A, ALB, COPG1, SEC24C, HLA-DMA, SPTAN1, TMED10, RNF5, PROX1, ANXA2, COPA, ITPR3, HLA-F, TUBB, ABCF1, SEC31A, FGA, TMED7, MTHFD1, RBMS1, SMC1A, PRKAA1, VARS1, MTNR1B, TMED2, CTNNA1, ATIC, EP300, HNF4A, MARF1, APOE, BCL2, CREBBP, RAB1A, FKBP3, AP1S1, HPX, PPARG, POLR1H, IGFBP7, ATP5F1B, APOB, NUCLEOLIN, KCNMA1, HACD3, NR0B2, NSF, E2F3, C3, PCSK9, GOSR2, CFB, TF, TFRC, APOH, COPZ1, INSR, BCL3, VPS45, HLA-B, DAB1, PDIA4, GRK5, SLC2A2, IRS2, APOC2, HMGA1, CLIP1, ARCN1, PTPRO, CLTC, ITGA4, RABEP1, POMC, PHB2, AP2M1, RAB5C, CLU, SEC61A1, NTRK2, EEF1A1, FN1, COPB1, B2M, ATXN2, ATP5F1A, PPIB, C2, CDK2, JUP, ATP2A2, TAF11, EHHADH, FHIT, BCAP31, APOA4, RAB14, FOXO3, IGF2, ERBB3, ANK1, RAB5B, TUBA4A, ADRB2, LRP1, TUBA1A, INS, ITPR1, PDIA3, TTN, STAT1, BAG6, AVP, CALR, PRDX1, TCF7L2, CTNNB1, GOLGA2, FUBP1, RHOA, IGF1, GPANK1, HNF1B, IGF1R, TAP1, IRS1, LEPR, CEACAM1, VTN, LEP, PTPN6, SEC23A, TNF, APOA1, KNG1, SCARB1, LTA, HNF1A, HLA-DQA1, EHMT2, GRB14, ESR1, DDX39B, FAF1, AKT2, AVPR2, APOC1, SEC61B, HLA-C, SCARB2, AP1G1, GNAI2, GABBR1, RAC1, HLA-DQA2, SEC24A, FLNA, MECP2, LPL, PTPN1, KIF11, HSPA8, HLA-DQB2, PTPRF, NELFE, CDH13, SNX3, EEA1, PRKN, KLF11, GOSR1, RAB7A, PA2G4, ATP1A1, RAP1A, ATP6V1A, HIP1, CD74, KRT16, AP1M1, TUBA1C, HLA-DRA, APOA5, RPS27A, POLR2A, POU5F1, GNB4, GAPDH, TP53BP2, RAB1B, TCF4, DDR1, FLOT1, IDE, CAV1

Column: pone.0205180.s007.xlsx-HYBRIDT2DN-NODES_2
Genes (225): ABCF1, APOA5, HLA-DQB2, GRB14, AHSG, GNB4, PROX1, LTA, GRK5, SEC23A, EEA1, CLIP1, APOA4, RAC1, ARCN1, RAB11A, ADCY3, EHHADH, RAB5C, PDIA6, VAMP2, APOC2, TAP1, GNAI2, POMC, FOXO3, ITPR3, CDH13, FN1, BCL3, TAP2, INSR, SEC24A, COPA, PA2G4, PTPRO, TMED9, TAF11, TMED2, APOC1, CTNNA1, PPIB, EEF1A1, CREBBP, SDC3, TF, PLG, KIF11, HPX, VPS35, HNF1A, NCK2, HLA-DMA, AVPR2, IRS1, CTNNB1, IDE, CALR, SEC24C, GNAI3, FLOT1, SEC61B, SLC25A5, AKT2, FKBP3, COPZ1, RBMS1, B2M, NISCH, ADRB2, NSF, NTRK2, ATP6V1A, STAT1, TYK2, IRS2, HLA-DQA1, APOB, AP2M1, GOSR1, AP1G1, RHOA, CLTC, SEC31A, COPG1, ANXA2, HLA-F, SCARB1, HLA-DQA2, LRP1, VARS1, IGF1R, TUBA1A, ITPR1, TFRC, CD74, HLA-DPB1, NUCLEOLIN, RNF5, CEACAM1, PRKN, GOLGA2, GAPDH, MARF1, COPB1, ATP5F1B, HLA-DRA, GANAB, RAB14, HLA-B, ALB, SMC1A, PTPN6, AVP, RAB1A, HNF4A, KCNMA1, POLR1H, GBF1, CAV1, GTF2H4, KNG1, JUP, RABEP1, LEP, RAP1A, ACTB, PRDX1, SCARB2, INS, TUBB, BCAP31, AP1B1, ATP1A1, VTN, TMED7, APOA1, CFB, DDX39B, COPE, DDR1, AP1M1, TCF4, RAB7A, BCL2, BLK, HLA-C, CDK2, LEPR, FLNA, GNAT2, HMGA1, FGA, RAB1B, RAB5B, ITGA4, KRT16, HNF1B, TCF7L2, TTN, PRKAA1, SEC22B, EHMT2, APOE, TUBA1C, ATP2A2, SEC61A1, ERBB3, FHIT, GPANK1, NR0B2, KLF11, FUBP1, RPTOR, E2F3, DAB1, IGF2, SPTAN1, MTNR1B, RPS27A, HIP1, RARB, TUBA4A, VPS45, SNX3, APOH, HSPA8, DNAJC6, MTHFD1, P4HB, PCSK9, CCNE1, TP53BP2, POLR2A, LPL, SDC1, C3, PDIA3, KRT6A, CDKN1B, EP300, GABBR1, ATXN2, ANK1, ATP5F1A, PDIA4, PHB2, BAG6, IGF1, IGFBP7, TMED10, ESR1, CLU, C2, ATIC, LDLR, PTPN1, GOSR2, ITIH4, FAF1, SLC2A2, POU5F1, PPARG, TNF, HACD3
